Paper: PMC12905695
Gene lists read by software from the paper's tables and supplementary files (Rummagene). Names were converted to human gene symbols, whatever the organism studied; row order is not kept.

Column: mmc1.pdf-2-Unnamed_3
Genes (6): TYRP1, OTX2, TYR, MC1R, MITF, DCT
